Paper: PMC7769379
Gene lists read by software from the paper's tables and supplementary files (Rummagene). Names were converted to human gene symbols, whatever the organism studied; row order is not kept.

Column: DataSheet_1.xlsx-Supplementary_Table_2-Supplementary_Table_2_List_of_genes_selected_for_targeted_sequencing
Caption: 4 and two with Stage 2 neuroblastoma were recruited as described in Methods ( **Supplementary Table 1**)  Click here for additional data file
Genes (68): ARID1B, STK11, CARD11, KDM5A, PTPRT, VHL, SMARCA4, KMT2D, ATRX, KDR, MET, BCOR, SND1, PHOX2B, ALK, IKZF1, HRAS, FGFR1, PTPRB, EGFR, TP53, COL1A1, BRAF, PIK3CB, TERT, FLT4, PTEN, CDKN2A, RB1, COL3A1, TMPRSS2, AKT1, LRP1B, PDE4DIP, PLAG1, CREBBP, NOTCH2, ROS1, IDH1, PBRM1, FAT4, TSC2, KRAS, KMT2C, PTPN11, CBL, MLH1, NRAS, FAT1, MECOM, NOTCH1, DDR2, SF3B1, PDGFRA, HNF1A, KIT, NF1, H3-3A, KMT2A, SMAD4, ZFHX3, ERBB2, ARID1A, ATM, NCOR2, PIK3CA, MYCN, MYC

Column: DataSheet_1.xlsx-Supplementary_Table_3-Unnamed_6
Caption: 4 and two with Stage 2 neuroblastoma were recruited as described in Methods ( **Supplementary Table 1**)  Click here for additional data file
Genes (38): MET, FAT4, NOTCH2, CDKN2A, LRP1B, NCOR2, FLT4, RB1, FGFR1, TERT, BCOR, CREBBP, TSC2, CARD11, ALK, ZFHX3, ROS1, KMT2D, ATM, KMT2C, NOTCH1, DDR2, SND1, MLH1, BRAF, SF3B1, ARID1A, PDE4DIP, ARID1B, SMARCA4, COL1A1, FAT1, PTEN, EGFR, COL3A1, CBL, KMT2A, TP53

Column: DataSheet_1.xlsx-Supplementary_Table_4-Unnamed_1
Caption: 4 and two with Stage 2 neuroblastoma were recruited as described in Methods ( **Supplementary Table 1**)  Click here for additional data file
Genes (11): TP53, MLH1, PLAG1, H3-3A, HRAS, KRAS, FLT4, HNF1A, NOTCH1, MYCN, PHOX2B
